Paper: PMC3499979
Source: Rummagene, which extracts columns of genes from supplementary tables. Genes are given as human symbols even where the study used another organism, and not in the table's order.

Column: v1.xml-TABLE_2-Gene
Genes (5): GAPDH RUNX2 IBSP BGLAP LPL
